Paper: PMC5828199
Source: Rummagene, which extracts columns of genes from supplementary tables. Genes are given as human symbols even where the study used another organism, and not in the table's order.

Column: oncotarget-09-10259-s003.docx-0-Gene
Caption: tissue using the Ion PGM platform and the Ion Ampliseq Cancer Hotspot Panel V2 (**Supplementary Table 3**)
Genes (19): APC, BRAF, CDKN2A, EGFR, FBXW7, FGFR1, GNAS, HNF1A, HRAS, IDH1, IDH2, JAK3, KRAS, NRAS, PIK3CA, PTEN, RB1, SMAD4, TP53

Column: oncotarget-09-10259-s004.docx-0-Discordant_variant_calls_positive_in_tumor_tissue_DNA_but_negative_in_plasma_cfDNA_4
Caption: between obtaining the tissue biopsy specimen and plasma collection (range, 7 to 1,786 days) (**Supplementary Table 4**)
Genes (13): APC, BRAF, CDKN2A, EGFR, FGFR1, GNAS, IDH1, IDH2, KRAS, NRAS, PIK3CA, PTEN, TP53
